Gene lists read by software from the paper's tables and supplementary files (Rummagene). Names were converted to human gene symbols, whatever the organism studied; row order is not kept.

Genes (25): FOSB FOSL2 REL HIVEP3 MEF2D NFKB2 POU2F2 HIVEP1 JUN HMGA1 FOSL1 BACH1 JUNB NFE2L2 FOS NFKB1 NR4A1 SMARCC1 BATF JUND IRF1 IRF4 IRF5 RELB MAFF
Column: 41467_2026_76101_MOESM9_ESM.xlsx-Net1-Treg-Trm-Source

Genes (75): LIMS1 TCF7 KLF6 CFLAR SRGN SMCO4 ACTG1 CAPN7 CCDC6 NMB LBH RNF19A LRRC8D OGT FOXN2 CBLB PTPN13 SLC4A7 YWHAQ IL6ST PDE7B RBPJ SERPINE2 FKBP5 CTLA4 TNFSF8 RBMS1 TRIM35 POR KIAA0319L GPR171 ITK ARHGAP18 IKZF3 SLA AKAP13 CXCL13 ID2 HSPA1B BNIP3L CTSB ITPR1 TOX FYN IGFBP4 PDCD1 CD28 METTL8 BIRC3 MTHFD2 ZFP36 SMARCA2 CITED2 SFXN1 NFATC2 CD3E CD96 DUSP6 GPRIN3 TSPYL2 CPM RGS2 NFKBIA DTHD1 TGIF1 NR3C1 THADA CIB1 RABGAP1L PTPRC TOX2 ALOX5AP FABP5 IQGAP1 AKR1C3
Column: 41467_2026_76101_MOESM9_ESM.xlsx-Net1-Tconv-Tfh-Target

Genes (12): FOSB NR3C1 JUND TCF7 NFATC2 JUNB LEF1 JUN FOS IRF4 BATF ETS1
Column: 41467_2026_76101_MOESM9_ESM.xlsx-Net1-Tconv-Tfh-Source

Genes (83): NFATC2 SEC11C CTSC IL21 CITED2 SNX9 ICA1 TOX2 SMCO4 COX17 DNPH1 RAC2 G0S2 YWHAQ CXCL13 SLA TNFRSF18 NFKBIA STING1 PSMB9 BHLHE40 CD3E CXCR3 ALOX5AP GPRIN3 CTSB TAP1 RGS2 HIF1A ACTN4 CFLAR ENTPD1 ENO1 HLA-DPA1 CIB1 SRGN PSMD8 RBPJ EBI3 PTPN13 LBH CDK6 CPD IL6ST CTSD DUSP4 NELL2 MTHFD2 PRKAR1A PDIA6 NDUFV2 RNF19A PRDM1 SOD1 TNFRSF4 PDCD1 IFNG NR3C1 CTLA4 LASP1 MYO7A ID2 GALM RGS1 FKBP1A PGAM1 SUB1 FKBP5 NPDC1 NMB RAB27A ITPR1 TGIF1 CAMK1 CD82 CD7 TNIP3 SEC61B CD200 ARPC2 YWHAB PSMA6 SMARCA2
Column: 41467_2026_76101_MOESM9_ESM.xlsx-Net1-Tconv-CXCL13-Target

Genes (24): FOS NFKB1 TBX21 HIVEP3 IRF1 IRF4 JUND NR4A1 JUN FOSB IRF5 REL FOSL2 NR3C1 NFATC2 RORA NFE2L2 HIVEP1 BATF RUNX2 NFKB2 JUNB MAF RELB
Column: 41467_2026_76101_MOESM9_ESM.xlsx-Net1-Tconv-CXCL13-Source

Genes (96): LCP2 EFHD2 NKG7 CXCR6 CTSB LYAR GLUL HLA-DPA1 IQGAP1 CCNH TNF CD40LG IKZF3 PARP8 EMP3 CTSD GPR171 ANKRD28 MYO1G GNLY DAPK2 CD82 RAP1B S100A4 CD74 PSMB9 BHLHE40 S100A11 XCL1 DYNLT1 IFNG ZFP36L2 CIB1 ZNF683 ITGB1 RUNX2 GZMB ATP2B4 CD6 SELPLG GLIPR1 CD3E YWHAQ CAPG ACTN4 HLA-DRB5 CYBA RAC2 GZMH CD96 PTPN22 CKLF PPIA F2R IL7R CD44 RESF1 CHST12 RBPJ YWHAZ MYH9 LMO4 CCL4L2 LDLRAD4 ZFP36 HLA-DRA NIBAN1 LGALS3 GZMA CPNE7 CD69 ANXA1 MSN ID2 ADGRE5 PRF1 AKAP13 PLEK B2M CD226 SH3BGRL3 CCL5 RGS1 SCML4 ALOX5AP THEMIS GZMM CYTIP HLA-DRB1 SLC7A5 STING1 ADAM19 CXCR4 SAMSN1 CLIC1 AHNAK
Column: 41467_2026_76101_MOESM9_ESM.xlsx-Net1-Tconv-Trm-Target

Genes (15): ARID3A RELB FOS FOSB JUND JUN IRF1 RUNX2 FOSL2 JUNB EOMES POU2F2 NFATC2 NFKB2 BATF
Column: 41467_2026_76101_MOESM9_ESM.xlsx-Net1-Tconv-Trm-Source

Genes (190): TGIF1 TBXAS1 ANXA5 BCAP31 LAG3 CAMK1 LMO4 ENO1 EBI3 PSMB9 BTLA CTLA4 S100A11 GPRIN3 CALR MYH9 ARL6IP5 PHPT1 GNG5 ANKRD28 CTSB NAP1L4 PGK1 TNFRSF18 SUB1 SLC9A9 RABGAP1L ROMO1 SRGN SAMSN1 THEMIS PPM1M ENSA SMCO4 HCLS1 SMARCA2 NFKBIA KLRB1 RNF14 NMB PRKAR1A FKBP5 EPS15 ARPC2 SGK1 TRPS1 CD6 PDIA6 RAC2 NEDD9 ITPR1 TOMM34 TAP1 RAB27A BSG RNF19A ITGA4 PRDM1 CTSC NPDC1 HLA-DPA1 NR3C1 RUNX2 SNX9 PSMA7 PGAM1 FABP5 PTPN7 AKAP13 NAB1 DNPH1 CD3E ACTN4 TPI1 ALDOA METTL8 SH3BGRL3 CD200 NUDT16 ELMO1 SPOCK2 SEC61B LCP2 CITED2 BRK1 ACTB PDCD1 PARK7 DDIT4 CPD RGS1 CBLB ENTPD1 DUSP4 CLIC1 RILPL2 VDAC1 BACC1 PTPN13 NDUFV2 NDFIP2 MAF ARID5B SEC11C IQGAP1 BHLHE40 CD7 PSMB6 SOD1 IFI16 IL21 PPIB CORO1C ITM2A ALOX5AP BST2 IL6ST LYST APOBEC3C PSMA6 APOBEC3G COX17 CXCR3 TMSB4X CD2 CXCL13 IFNG PRDX1 PTMS ZBED2 GALM TNFRSF4 PKM MICAL2 PDE7B CHCHD2 SEC11A CTSD WIPF1 LBH CD96 HIF1A ICA1 NELL2 LASP1 SH2D1A WARS1 YWHAB AHI1 RGS2 YWHAQ CD59 TANK G0S2 TIAM1 MOB1A LIMS1 DAPK2 PHTF2 TNIP3 RBPJ CIB1 ID2 NFATC2 SLA LIMA1 GPI SIRPG STING1 PSMD8 TSC22D1 B2M ISCU CDK6 FKBP1A MYO7A HLA-B TOX2 MTHFD2 IFI27L2 CD3D IKZF3 POU2AF1 RHOA CD82 CFLAR PPIA POLR2L ITGAL GAPDH
Column: 41467_2026_76101_MOESM9_ESM.xlsx-Net2-_Tconv-Tfh_to_Tconv-CXCL13-Target

Genes (14): NFATC2 NR4A1 SMARCC1 REL RELB TBX21 HIVEP3 JUN MAF RORA NFKB2 IRF5 BATF RUNX2
Column: 41467_2026_76101_MOESM9_ESM.xlsx-Net2-_Tconv-Tfh_to_Tconv-CXCL13-Source

Genes (154): RILPL2 CTSB RHOA CXCR3 ITGAL TANK ARPC1B TMSB4X IQGAP1 PRDM1 CBLB EPS15 RAC2 LIMA1 IFI27L2 CD3E MYO7A MTHFD2 NDFIP2 PPIA SPOCK2 BHLHE40 CD2 RGS1 PDIA6 NEDD9 RAB27A IRAG2 NELL2 SH3BGRL3 SEC11A TGIF1 ATP2B4 CXCL13 CIB1 LCP2 FKBP5 SMCO4 B2M APOBEC3C YWHAQ GNG5 QTMAN WIPF1 CD96 ANKRD28 SAMSN1 WARS1 ICA1 IFI16 GLUL CLIC1 PPP1CA DNPH1 TBXAS1 ARID5B RUNX2 ORMDL3 ITPR1 RNF14 IFNG CD200 SEC11C ZEB2 FABP5 NBN IKZF3 HLA-DPA1 G0S2 CD40LG DDIT4 MYH9 RBPJ BTLA CD6 CFL1 TNFRSF18 HIF1A TAP1 COX17 ENTPD1 ID2 PSMB9 SLC9A9 ACTN4 CHN1 SRGN NFATC2 ADGRG1 RABGAP1L GABARAP AHI1 THEMIS CORO1C CTSD IL21 LIMS1 LDHA KLRB1 PGAM1 PTMS S100A11 NAB1 NAP1L4 CTLA4 IGFL2 CDK6 PKM ARHGAP18 DAPK2 DTHD1 CFLAR CD4 TNFRSF4 TOX LASP1 CD226 ITGA4 STING1 PDE7B ALOX5AP RGS2 SNX9 LBH GPRIN3 GALM PTPN13 METTL8 ARL6IP5 MICAL2 PTPN7 CITED2 NR3C1 SLA NUDT16 ENO1 PDCD1 CPD CTSC FOXN2 PSMA6 ITM2A DUSP4 MAF RNF19A IFITM1 SMARCA2 NMB PHTF2 IL6ST TRPS1 EBI3 VDAC1 CPM
Column: 41467_2026_76101_MOESM9_ESM.xlsx-Net2-_Treg-Tfr_to_Tconv-CXCL13-Target

Genes (9): BCL11B YY1 RUNX2 RORA FLI1 MAF ETS1 NFATC2 NR3C1
Column: 41467_2026_76101_MOESM9_ESM.xlsx-Net2-_Treg-Tfr_to_Tconv-CXCL13-Source

Genes (43): EOMES NFKB2 MEF2A TBX21 NFATC2 HIVEP3 MAFB NR1D2 RORA LMO2 IRF9 NR3C1 BACH1 SP4 RARA NFYB TCF3 IRF3 RORC STAT6 NFYC POU2F2 IRF4 NR1D1 TCF7 RELB LEF1 GABPA SP6 BATF NR2F2 KLF12 RUNX1 MAF REL MEF2D ARID3A RUNX2 ZNF683 TF POU2F3 JUND SMARCC1
Column: 41467_2026_76101_MOESM16_ESM.xlsx-Fig2f-Heatmap_TFs

Genes (34): KLF13 RELB ZBTB7A TFE3 JUND SMARCC2 ELK4 MAF LEF1 IRF2 BATF REL FOS STAT5B CREM TCF7 MYC RFX5 IRF9 SP2 FOXP3 FOSB JUN CTCF EGR1 MEF2D ETV7 NFKB2 NRF1 JUNB RORA PRDM1 BACH2 TBP
Column: 41467_2026_76101_MOESM16_ESM.xlsx-FigS2m-Senic_Regulon_Activity_heatmaps

Genes (463): HBEGF TNFSF8 MYO7A ZCCHC12 DUSP4 DTHD1 PRDM1 SYTL2 PTPN14 CD80 SMAD1 IL15RA CHRNA6 SAMSN1 GSDME G0S2 CISH CD79A MS4A6A TNFSF13B POU2AF1 SLC16A10 CCR7 C3AR1 LHFPL6 PDE4B WHRN SERPINB6 ECEL1 TNFAIP3 SERPINE2 HERC6 DHRS3 FHL1 MTUS1 CD274 FOSL2 JAG1 ST8SIA1 GEM KRT8 HIPK2 GNG4 IL33R FN1 WNT10A CSGALNACT1 DUSP6 SLC25A4 RGS16 ATP6V0A1 COL3A1 RORA CNKSR3 BAG3 TNIP3 SLC9A9 FAM174B ADA2 MAST4 CAPG CD8B CCR8 SPON2 TSHZ2 PLAC8 GBP1 ADTRP SMIM3 AREG VCL VAV3 KCNK5 BCAS1 IRAG2 CDKN1A HLA-DPA1 ATP10A XXYLT1 IRF8 EBI3 AKAP7 NELL2 LPAR6 NUDT16 NAMPT TSC22D1 CD83 EPAS1 STOM CLDN1 ERN1 FGFR1 GBP5 HLA-DRA OAS1 HDAC9 ACTG2 LGALS1 TNFRSF13B GPR183 ASAP1 MYO1F LMNA MARCKSL1 CCL4 CCND2 MS4A1 CXCR6 SELP SPART TMT1A RRM2 SESN1 SH2D2A TNFSF11 TNFRSF1B CEP55 TRAT1 RUNX3 VDR ZNF331 CD177 PMP22 RUFY3 TYROBP FKBP11 CD40LG P2RX5 MAP7 MCAM SOCS2 PVALB DUSP16 SSX2IP CAV1 PRR5L ZBTB16 KRT19 CST3 PLK2 EOMES DDX60 CD55 CXCR3 ALOX5AP HLA-DRB1 SGK1 MYO1B SUOX TNFSF4 NTRK3 PTGER2 ADAM8 ACTN1 SUSD4 NLRP6 CLNK CYSLTR1 ENTPD1 IFI6 NR4A1 TNFRSF4 PTMS KRT17 OGFRL1 FGL2 CDO1 FILIP1L IGFL2 NIBAN1 CH25H OLR1 MZB1 KLF2 HTRA1 GBP4 C1QA FCER1G CTSC PHEX CTNNA1 CPNE7 SPRY1 MAL ST6GALNAC3 ADGRG1 IGFBP4 CLU IFIT2 DENND3 LRRC8D GZMB HLA-DQA1 MICAL2 ANK3 SOX4 NTRK2 BCAT1 PIK3R5 NR1D2 MYO6 FBLN5 MCOLN2 TNS3 LPL IL21 EFNA1 PTGIR SWAP70 RDH10 JCHAIN NLRP3 LIMS2 RGCC PTK2 HERC5 HECTD2 IL10 THBS1 CNIH3 IL1R2 SCML4 GLIPR2 SYTL3 TGFBI NFIA ICAM1 GLUL CREB3L2 PLXDC1 CDK5R1 TBC1D8 AKR1C3 CTSH FCRL3 NMB MYO5C SEMA4A CCL5 CCDC141 PPARG KLF7 CCL22 CD200R1 TLR5 LGALS3 CDCA7L IFITM1 CEACAM6 ZBTB10 SELPLG COCH IFNG ITPR1 MEST NETO2 IL17A IL12RB2 GZMA F2R CSF2RB MME CXCL13 TWIST1 CARD16 MEOX1 GNLY PDE7B C12orf75 PMAIP1 S1PR1 NCOA7 DAPK2 PELI1 TBXAS1 PLXND1 APOL3 AFF3 ATP9A IL1R1 TCF7 HSPA6 CRTAM CHI3L2 MPZL1 TGIF1 GIMAP8 LMO4 KIAA0513 GFOD1 IL6ST FANK1 COL1A1 S100A4 CLEC7A PON2 TMEM200A ANXA1 KRT18 PLAUR LRG1 HBB IL18R1 SERPINH1 LMO7 RGS1 DENND5A ITGA5 S100A6 ETV7 AOAH SLC27A2 CD200 SMCO4 HSPA12A APOE CTTN CLDN4 LRRN3 CHST2 ETV1 GCNT1 CD8B2 ELL2 ARHGEF12 ANXA2 CXCL8 CD24 ZEB2 BHLHE40 CAPN2 FKBP5 TUBA3D HPGD CADM1 CHIT1 RAI2 RCBTB2 POR F5 ARMH1 LRRC32 LEF1 KCNN4 FABP1 TXK CEACAM1 KBTBD8 SPP1 SLC40A1 SMAD7 CTSL CPXM1 FOXP3 CPM SERINC5 CD70 IKZF4 ZBP1 GPR132 FABP5 GNA15 GPR171 ADPRH TMEM273 LYZ GPR15 FZD3 GPRC5A HLF C1orf198 ANKRD55 HTATIP2 CHGB GIMAP7 PTPN13 BIRC5 NSG1 CLIC5 CXCL3 SPARC LTB CASP1 TNFRSF18 TC2N CSF1 EPCAM MYO1G RTKN2 IKZF2 ANXA4 OASL RUNX2 SERPINA1 CASS4 HAPLN3 LAPTM4B GIMAP4 ATP1B1 TSPAN13 FLT1 SMPD3 TASL ZBED2 CA8 ERMP1 CHN1 CX3CR1 PTGER4 VIM TMEM154 KLF3 HAVCR2 ELAPOR1 LAYN IL2RA FBXO32 SDC4 TRABD2A DPP4 COL1A2 MARCO BEX3 MGAT4A AGR2 CCL20 TNFSF9 AHI1 MOB3C JAML ST14 LAG3 CST7 PLEKHA1 PRKAR2B TNFRSF8 KSR2 CD8A C1orf162 C1QB NUCB2 ZBTB32 EMP3 TIMP3 HECW2 SOCS3 CCR5 GPR18 LMCD1 KLRB1 MCUB MMP19 PDE3B PDCD1 CD9 TNFRSF9 MRC1 TYMP CHD7 PERP ERI1 CRYBG1
Column: 41467_2026_76101_MOESM16_ESM.xlsx-FigS5f-Heatmap

Paper: PMC13586225 (part 11 of 11)
